Source: Rummagene, which extracts columns of genes from supplementary tables. Genes are given as human symbols even where the study used another organism, and not in the table's order.

Genes (5): BMP7 DUSP2 GADD45B ADAM17 GALNT12
Column: v1.xml-Table_1-Gene

Paper: PMC3392094
